Paper: PMC3065290
Gene lists read by software from the paper's tables and supplementary files (Rummagene). Names were converted to human gene symbols, whatever the organism studied; row order is not kept.

Column: bjc201166x1.doc-0-Gene
Caption: Click here for additional data file
Genes (11): TBP, GPR87, SPINK1, GAPDH, TSPAN8, TP63, PGK1, KRT5, TFF3, EPS8L3, YWHAZ

Column: bjc201166x1.doc-2-Gene_symbol; bjc201166x1.doc-2-Ensembl_Gene_ID
Caption: Click here for additional data file
Genes (28): DENND2C, S100A9, FAT2, KRT6A, PKP1, SERPINB13, CALML3, CLCA2, S100A2, SFN, A2ML1, KRT5, TMEM40, ZNF185, IL20RB, CSTA, GPR87, TRIM29, KRT16, TP63, TFAP2A, DSG3, DSC3, DSC2, MTSS1, RNF19B, LYPD3, S100A8

Column: bjc201166x1.doc-3-Gene_symbol
Caption: Click here for additional data file
Genes (27): CLRN3, UPB1, PROM1, DDAH1, RGL3, USH1C, ATRAID, SLC6A19, PTGES2, SLC44A4, GJB1, PPP1R9A, AGR2, ODAD1, EPS8L3, HGD, SPINK1, ALDH1L2, KIF12, TSPAN12, CRACR2B, CLDN3, GAL3ST1, TSPAN8, ANKS4B, TFF3, PDPN

Column: bjc201166x1.doc-3-Ensembl_Gene_ID
Caption: Click here for additional data file
Genes (28): SLC44A4, SPINK1, PROM1, CRACR2B, ARHGEF38, TSPAN8, UPB1, ATRAID, CLRN3, EPS8L3, HGD, KIF12, SLC6A19, PPP1R9A, PTGES2, GJB1, TFF3, TSPAN12, ALDH1L2, RGL3, CLDN3, ANKS4B, USH1C, AGR2, DDAH1, ODAD1, PDPN, GAL3ST1
